Paper: PMC13814105
Source: Rummagene, which extracts columns of genes from supplementary tables. Genes are given as human symbols even where the study used another organism, and not in the table's order.

Column: sciadv.aeg1405_sm.pdf-0-RT-qPCR
Genes (18): TUBB3, UNCX, DLX1, ARX, SNCG, GRIK1, DCX, SYT4, DNAJC6, MAPT, POU3F3, SIX1, S100A6, SLITRK2, SH3GL2, NEFL, TMOD2, DCLK2

Column: sciadv.aeg1405_sm.pdf-1-Unnamed_0
Genes (15): GAPDH, PAX2, ISL2, NGFR, ITGA8, SERPINE2, KDR, NRP2, FEZF1, BMP4, RELN, VAX1, FLRT3, BMP2, HAND1
